Paper: PMC11377843
Gene lists read by software from the paper's tables and supplementary files (Rummagene). Names were converted to human gene symbols, whatever the organism studied; row order is not kept.

Column: DataSheet1.PDF-0-Antibody
Genes (10): BCL2, CD34, CD63, CD9, HMOX1, ITGB1, PTPRC, SIRT1, THY1, TSG101
